Source: Rummagene, which extracts columns of genes from supplementary tables. Genes are given as human symbols even where the study used another organism, and not in the table's order.

Genes (6): GNG3 KGD4 NDUFB3 RPLP1 RPS27 SCOC
Column: 41598_2020_71465_MOESM1_ESM.docx-0-c_Protein
Caption: tissue specimen, two separate experiments were performed, using murine brain tissue samples (Experiment No. **1**)  Supplementary Information

Paper: PMC7468256
